Paper: PMC11959038
Gene lists read by software from the paper's tables and supplementary files (Rummagene). Names were converted to human gene symbols, whatever the organism studied; row order is not kept.

Column: DataSheet1.docx-0-Gene
Genes (151): ADAMTS1, ADCY5, ADGRD1, AGTR1, AKAP12, ANGPTL7, ANK2, AOC3, ARHGEF25, ATCAY, ATP1B2, ATRNL1, BCHE, BHMT2, C7, CADM3, CCBE1, CCDC78, CCN5, CHRDL1, CHRNA3, CHRNB4, CILP, CLDN11, CLU, CNGA3, CNN1, CNTN2, CORO2B, CPEB1, CRLF1, CRTAC1, CRYAB, DACT3, DCHS2, DES, DLG2, DNAAF9, DPYSL5, DTNA, DYNC1I1, EEF1A2, EML1, EPHA7, FABP4, FILIP1, FXYD6, GALNT13, GALNT17, GAP43, GFRA3, GPIHBP1, GPM6A, GRIK5, GRIN2A, HS6ST3, HSPB7, IGSF10, INA, INSYN1, JPH2, JPH4, KCNA5, KCNK2, KIF1A, KIF5A, LEP, LMOD1, LRRC4C, LYNX1, MAB21L2, MAP2, MAP6, MGP, MPPED2, MYH11, MYL9, MYOM1, NACAD, NBEA, NEXMIF, NGFR, NLGN1, NNAT, NPR1, NPTX1, NSG2, NTN1, NTNG1, NTRK3, NUDT10, PACSIN1, PALM, PCDH9, PCP4L1, PDZD4, PDZRN4, PIANP, PLAAT5, PLIN4, PNCK, POPDC2, PRELP, PRPH, PSD, PTH1R, PTPRN, PTPRZ1, PYGM, RBM20, RBPMS2, RNF150, SALL2, SCG2, SCN3B, SCN4A, SEMA3D, SEMA3G, SGCA, SGCG, SLC18A3, SLC6A15, SLIT3, SNAP25, SNAP91, SOX10, SPARCL1, SPEG, SPTBN4, STUM, STXBP5L, SUSD5, SV2B, SYNDIG1L, SYNM, SYNPO2, TACR1, TACR2, TAGLN3, TCEAL2, TCEAL5, TENM1, THBS4, TLL1, TNS1, TNXB, TRIM9, TUBB2B, UCHL1, ZNF229, ZNF676

Column: DataSheet1.docx-1-Gene
Genes (68): AGTR1, ANK2, ARHGEF25, ATP1B2, BCHE, CADM3, CHRNB4, CILP, CLDN11, CLU, CNN1, CNTN2, CRYAB, DES, DLG2, DTNA, DYNC1I1, GAP43, GPM6A, GRIK5, GRIN2A, INA, JPH2, KCNA5, KCNK2, KIF1A, KIF5A, LEP, LMOD1, LRRC4C, LYNX1, MAP2, MGP, MYH11, MYL9, NGFR, NLGN1, NNAT, NTN1, NTNG1, NTRK3, PCDH9, POPDC2, PRELP, PTH1R, PTPRN, PTPRZ1, RBM20, RNF150, SCN3B, SCN4A, SGCA, SLC18A3, SLIT3, SNAP25, SNAP91, SOX10, SPARCL1, SPTBN4, STXBP5L, SYNM, SYNPO2, TACR1, TAGLN3, THBS4, TRIM9, TUBB2B, UCHL1
